Paper: PMC13585773
Gene lists read by software from the paper's tables and supplementary files (Rummagene). Names were converted to human gene symbols, whatever the organism studied; row order is not kept.

Column: 11255_2026_5130_MOESM5_ESM.xlsx-Sheet1-Gene_Symbol
Genes (26): BMP6, KCNK3, RCC1L, CACNB2, NCAM1, SLC9A4, ZFP64, PAX2, GPR75-ASB3, METTL15, NEDD1, FTO, GIPR, TSHZ3, OLFM4, MECOM, NPHP3, AUTS2, RNF145, PSPC1, EP300, ATP5F1E, DARS1, MAPKAP1, PHF2, KPNB1
